Gene lists read by software from the paper's tables and supplementary files (Rummagene). Names were converted to human gene symbols, whatever the organism studied; row order is not kept.

Genes (12): CCL2, CD86, CD80, CASP8, CSF3, CSF2, CD180, CXCL10, CLEC4E, CHUK, CD14, BTK
Column: 13045_2016_Article_269.nxml--Unnamed_1
Caption: from each sample was reverse transcribed using M-MLV (Takara) in a final volume of **2**  Primers for RT-PCRALPRUNX2OCNPPAR γLPLC/EBPβIL-6IL-8MCP-1IL-1βTNF-αIFN-αIFN-βIFN-γACTA2TLR1TLR2TLR3TLR4TLR5TLR6TLR7TLR8TLR9TLR10GAPDH

Genes (12): TLR4, TNF, TLR6, TRAF6, UBE2N, TLR8, TLR3, TLR5, TNFRSF1A, TLR9, TOLLIP, TLR7
Column: 13045_2016_Article_269.nxml--Unnamed_7

Paper: PMC4836087
